Gene lists read by software from the paper's tables and supplementary files (Rummagene). Names were converted to human gene symbols, whatever the organism studied; row order is not kept.

Genes (14): FRZB GAPDH GATA4 INO80 LTB MAP2 MEF2C MESP1 NKX2-5 NR2F2 PKP2 SMARCA4 SOX2 TBX5
Column: 41598_2017_Article_13442.nxml--Unnamed_0
Caption: Microarray was performed using two biological replicates of each time point using Illumina, HT-**1**  Primer sequences of genes in the studyGAPDHOCT4ASOX2NR2F2KDR2MEF2CPKP2MESP1NKX2.5CTNTMAP2GATA4TBX5INO80MIR21ANRILBRG1LTBFRZB

Paper: PMC5638931
